Source: Rummagene, which extracts columns of genes from supplementary tables. Genes are given as human symbols even where the study used another organism, and not in the table's order.

Genes (5): CNR1, CNR2, DAGLA, FAAH, MGLL
Column: pone.0187926.s005.xlsx-Sheet1-Gene
Caption: Polyphen2 and SIFT scores, PhyloP conservation and ExAC gene constraint values are summarized in **S5 Table**  Data for rare variants discovered in this study.Headers in row 1 are self explanatory.(XLSX)  Click here for additional data file

Genes (13): CACNA1A, CACNA1H, CNTNAP2, DYRK1A, GRIN2A, GRIN2B, KCNQ2, KCNT1, MEF2C, SCN1A, SETBP1, SLC3A1, TRAP1
Column: pone.0187926.s005.xlsx-Sheet1-Other_genes_with_variants_that_may_contribute_from_clinical_reports

Genes (471): ABAT, ABCC2, ABCC8, ACOX1, ACY1, ADGRG1, ADGRV1, ADSL, AGA, AGTR2, AHI1, AKT3, ALDH4A1, ALDH5A1, ALDH7A1, ALG1, ALG11, ALG12, ALG13, ALG2, ALG3, ALG6, ALG8, ALG9, AMT, APTX, ARFGEF2, ARG1, ARHGEF9, ARL13B, ARSA, ARSB, ARX, ASAH1, ASPA, ASPM, ATIC, ATN1, ATP1A2, ATP1A3, ATP2A2, ATP5F1A, ATP6AP2, ATP6V0A2, ATP7A, ATPAF2, ATR, ATRX, B4GALT1, BCKDHA, BCKDHB, BCKDK, BCS1L, BRAF, BRAT1, BRD2, BTD, BUB1B, C12orf57, CACNA1A, CACNA1H, CACNB4, CASK, CASR, CBL, CC2D2A, CCDC88C, CCL2, CDK5RAP2, CDKL5, CDON, CEP152, CEP290, CHD2, CHRNA2, CHRNA4, CHRNA7, CHRNB2, CLCN2, CLCNKA, CLCNKB, CLN3, CLN5, CLN6, CLN8, CNR1, CNR2, CNTN2, CNTNAP2, COG1, COG4, COG5, COG6, COG7, COG8, COL18A1, COL4A1, COQ2, COQ8A, COQ9, COX10, COX15, CPAP, CPT1A, CPT2, CSTB, CTSA, CTSD, CTSF, CUL4B, CYP2C19, CYP2C9, CYP3A4, CYP3A5, DAGLA, DBT, DCLK2, DCX, DDC, DDOST, DEPDC5, DHCR7, DLD, DLGAP2, DNAJC5, DOLK, DPAGT1, DPM1, DPM3, DPYD, DYRK1A, EFHC1, EFHC2, EIF2B1, EIF2B2, EIF2B3, EIF2B4, EIF2B5, ELP4, EMX2, EOMES, EPM2A, ETFA, ETFB, ETFDH, FAAH, FGD1, FGF8, FGFR3, FH, FKRP, FKTN, FLNA, FLVCR2, FOLR1, FOXG1, FOXH1, FUCA1, GABBR1, GABBR2, GABRA1, GABRA2, GABRA3, GABRA4, GABRA5, GABRA6, GABRB1, GABRB2, GABRB3, GABRD, GABRE, GABRG1, GABRG2, GABRG3, GABRP, GABRQ, GABRR1, GABRR2, GABRR3, GALC, GALNS, GAMT, GATM, GCDH, GCSH, GFAP, GJD2, GLB1, GLDC, GLI2, GLI3, GLRA1, GLRB, GLUD1, GLUL, GNE, GNPTAB, GNPTG, GNS, GOSR2, GPC3, GPHN, GPR55, GRIA3, GRIN1, GRIN2A, GRIN2B, GUSB, HCN1, HCN2, HCN3, HCN4, HERC2, HEXA, HEXB, HGSNAT, HNRNPU, HPD, HRAS, HSD17B10, HSD17B4, HYAL1, IDH2, IDS, IDUA, INPP5E, IQSEC2, JRK, KANSL1, KAT6B, KCNA1, KCNAB1, KCNJ1, KCNJ10, KCNJ11, KCNMA1, KCNQ2, KCNQ3, KCNT1, KCNV2, KCTD7, KDM5C, KIFBP, KMT2D, KRAS, L2HGDH, LAMA2, LARGE1, LBR, LGI1, LIAS, LIG4, LRPPRC, MAGI2, MAGT1, MAP2K1, MAP2K2, MAPK10, MBD5, MCOLN1, MCPH1, ME2, MECP2, MED12, MED17, MEF2C, MFSD8, MGAT2, MGLL, MGME1, MLC1, MMACHC, MOCS1, MOCS2, MOGS, MPDU1, MPI, MTHFR, MTOR, MTR, MTRFR, MTRR, NAGLU, NDE1, NDUFA1, NDUFA2, NDUFAF6, NDUFS1, NDUFS3, NDUFS4, NDUFS7, NDUFS8, NDUFV1, NEDD4L, NEU1, NF1, NGLY1, NHEJ1, NHLRC1, NIPBL, NODAL, NOTCH3, NPC1, NPC2, NPHP1, NRAS, NRXN1, OFD1, OPA1, OPHN1, PAFAH1B1, PAK3, PANK2, PAX6, PC, PCDH19, PCNT, PDHA1, PDHX, PDSS1, PDSS2, PEX1, PEX10, PEX12, PEX13, PEX14, PEX16, PEX19, PEX2, PEX26, PEX3, PEX5, PEX6, PEX7, PGK1, PGM1, PHF6, PHGDH, PIGV, PIK3CA, PIK3R2, PLA2G6, PLCB1, PLP1, PMM2, PNKP, PNPO, POLG, POMGNT1, POMT1, POMT2, PPT1, PQBP1, PRICKLE1, PRICKLE2, PRODH, PRRT2, PSAP, PSAT1, PTCH1, PTPN11, QDPR, RAB39B, RAB3GAP1, RAF1, RAI1, RARS2, RBFOX1, RELN, RFT1, RNASEH2A, RNASEH2B, RNASEH2C, RPGRIP1L, RTTN, SAMHD1, SCARB2, SCN10A, SCN11A, SCN1A, SCN1B, SCN2A, SCN2B, SCN3A, SCN3B, SCN4A, SCN4B, SCN5A, SCN7A, SCN8A, SCN9A, SCO2, SDHA, SERPINI1, SETBP1, SGCE, SGSH, SHH, SHOC2, SIX3, SLC16A2, SLC17A5, SLC19A3, SLC1A3, SLC25A15, SLC25A19, SLC25A22, SLC2A1, SLC35A1, SLC35A2, SLC35C1, SLC46A1, SLC4A10, SLC6A4, SLC6A5, SLC6A8, SLC9A6, SMC1A, SMC3, SMPD1, SMS, SNAP25, SNAP29, SNIP1, SOS1, SPRED1, SPTAN1, SRD5A3, SRPX2, ST3GAL3, ST3GAL5, STIL, STRADA, STXBP1, SUCLA2, SUMF1, SUOX, SURF1, SYN1, SYNGAP1, SYP, TACO1, TBC1D24, TBX1, TCF4, TGIF1, TMEM165, TMEM216, TMEM67, TMEM70, TPP1, TREX1, TRPM6, TSC1, TSC2, TSEN2, TSEN34, TSEN54, TUBA1A, TUBA8, TUBB2B, TUSC3, UBE3A, VANGL1, VDAC1, VPS13A, VPS13B, VRK1, WDR62, ZEB2, ZIC2
Column: pone.0187926.s001.xlsx-Sheet1-EpiSEEK_genes
Caption: Two diagnostic gene panels were used in this study (**S1 Table**)  Column 1 lists the genes contained in the EpiSEEK gene panel.Column 2 lists the genes contained in the NucSEEK gene panel.(XLSX)  Click here for additional data file

Genes (1199): AAAS, AADAT, AARS2, AASS, ABAT, ABCA9, ABCB10, ABCB6, ABCB7, ABCB8, ABCC12, ABCC8, ABCC9, ABCD1, ABCD2, ABCD3, ABCF2, ABHD10, ABHD11, ACAA1, ACAA2, ACACA, ACACB, ACAD10, ACAD11, ACAD8, ACAD9, ACADL, ACADM, ACADS, ACADSB, ACADVL, ACAT1, ACAT2, ACHE, ACLY, ACO1, ACO2, ACOT13, ACOT2, ACOT7, ACOT9, ACOX3, ACP6, ACSF2, ACSF3, ACSL1, ACSL4, ACSL5, ACSL6, ACSM1, ACSM2A, ACSM3, ACSM4, ACSM5, ACSS1, ACYP2, ADCK1, ADCK2, ADCK5, ADHFE1, ADO, ADSL, AFG1L, AFG3L2, AGK, AGMAT, AGPAT5, AGPS, AGR2, AGXT, AGXT2, AHCY, AIFM1, AIFM2, AIFM3, AK2, AK3, AKAP1, AKAP10, AKAP4, AKR1B15, AKR7A2, AKT1, AKT2, ALAS1, ALAS2, ALDH18A1, ALDH1B1, ALDH1L1, ALDH1L2, ALDH2, ALDH3A2, ALDH4A1, ALDH5A1, ALDH6A1, ALDH7A1, ALDH9A1, ALKBH7, AMACR, AMT, ANK2, ANKRD26, APEX2, APOOL, APTX, ARG2, ARMC1, ARMC10, ARMS2, ARSA, AS3MT, ASAH2, ASS1, ATAD1, ATAD3A, ATAD3B, ATIC, ATP10D, ATP5F1A, ATP5F1B, ATP5F1C, ATP5F1D, ATP5F1E, ATP5IF1, ATP5MC1, ATP5MC2, ATP5MC3, ATP5ME, ATP5MF, ATP5MG, ATP5MJ, ATP5MK, ATP5PB, ATP5PD, ATP5PF, ATP5PO, ATP7B, ATP8B1, ATPAF1, ATPAF2, ATXN7, AUH, AURKAIP1, BAD, BAK1, BAX, BBOX1, BCAT1, BCAT2, BCKDHA, BCKDHB, BCKDK, BCL2, BCL2L13, BCS1L, BDH1, BHMT, BID, BLOC1S1, BOLA1, BOLA3, BPHL, BTD, C1QBP, C6orf136, CA5A, CA5B, CACNA1A, CACNA1S, CACNA2D1, CARS2, CASP8, CBR4, CBS, CCDC136, CCDC51, CCDC90B, CCT7, CDC42BPA, CDC42BPB, CDC42BPG, CDKL5, CERK, CFTR, CHAT, CHCHD1, CHCHD10, CHCHD2, CHCHD3, CHCHD4, CHCHD7, CHDH, CHRNA4, CHRNB2, CISD1, CISD2, CKB, CKM, CKMT1A, CKMT1B, CKMT2, CLCN1, CLCN2, CLCN5, CLCN7, CLCNKB, CLIC4, CLN3, CLN5, CLN6, CLN8, CLPB, CLPP, CLPX, CLYBL, CMC1, CNR1, COA5, COA6, COA8, COMT, COMTD1, COQ10A, COQ10B, COQ2, COQ3, COQ4, COQ5, COQ6, COQ7, COQ8A, COQ8B, COQ9, COX10, COX11, COX14, COX15, COX16, COX17, COX18, COX19, COX20, COX4I1, COX4I2, COX5A, COX5B, COX6A1, COX6A2, COX6B1, COX6B2, COX6C, COX7A1, COX7A2, COX7A2L, COX7B, COX7B2, COX7C, COX8A, COX8C, COXFA4, COXFA4L3, CPOX, CPS1, CPT1A, CPT1B, CPT1C, CPT2, CRAT, CRLS1, CROT, CRY1, CS, CTPS2, CTSD, CTU1, CYB5A, CYB5B, CYB5R1, CYB5R2, CYB5R3, CYBA, CYBB, CYC1, CYCS, CYP11A1, CYP11B1, CYP11B2, CYP24A1, CYP27A1, CYP27B1, D2HGDH, DACT2, DAP3, DARS2, DBT, DCAF5, DCAKD, DDAH1, DDC, DDX28, DECR1, DELE1, DEPP1, DGLUCY, DGUOK, DHODH, DHRS1, DHRS4, DHTKD1, DHX29, DIABLO, DISC1, DLAT, DLD, DLST, DMAC2, DMAC2L, DMGDH, DMPK, DNAJA3, DNAJC11, DNAJC15, DNAJC19, DNAJC27, DNAJC30, DNAJC4, DNAJC5, DNM1L, DPYD, DRG2, DTNBP1, DUS2, DUSP16, DUSP26, DUT, E2F1, EARS2, ECH1, ECHDC3, ECHS1, ECI1, ECI2, ECSIT, EEFSEC, EFHD1, EHHADH, ELAC2, ELN, EMC2, ENDOG, ENO1, ENO3, ETFA, ETFB, ETFDH, ETFRF1, ETHE1, EXOG, FAAH, FAHD1, FAHD2A, FAM162A, FARS2, FASN, FASTK, FASTKD2, FASTKD4, FBP1, FBXL4, FDPS, FDX1, FDX2, FDXR, FECH, FH, FIS1, FITM2, FKBP8, FOLR1, FOXC1, FOXG1, FOXRED1, FPGS, FRMD3, FTH1, FTMT, FUNDC2, FXN, G6PC1, G6PD, GAD1, GAD2, GADD45GIP1, GALC, GATB, GATC, GATD3, GATM, GCAT, GCDH, GCK, GCSH, GDAP1, GFER, GFM1, GFM2, GHITM, GIMAP5, GK, GK2, GLA, GLDC, GLO1, GLOD4, GLRA1, GLRX, GLRX2, GLRX5, GLS, GLS2, GLUD1, GLYAT, GLYCTK, GMPPB, GNAS, GNG5, GNPAT, GOT2, GPAM, GPD1, GPD2, GPI, GPT2, GPX1, GPX4, GRPEL1, GRPEL2, GRSF1, GSR, GSTK1, GTPBP10, GTPBP3, GTPBP8, GUF1, GYS1, GYS2, H6PD, HADH, HADHA, HADHB, HAGH, HAO2, HARS1, HARS2, HCCS, HDDC2, HDHD5, HEMK1, HIBADH, HIBCH, HIGD1A, HIGD2A, HINT2, HK1, HK2, HK3, HLCS, HMGCL, HMGCS2, HOGA1, HPDL, HSCB, HSD17B10, HSD17B4, HSD17B8, HSD3B1, HSD3B2, HSDL1, HSDL2, HSPA9, HSPB7, HSPD1, HSPE1, HTRA2, IARS2, IBA57, IDE, IDH1, IDH2, IDH3A, IDH3B, IDH3G, IDI1, IMMP2L, IMMT, INSR, IQCE, IREB2, ISCA1, ISCA2, ISCU, ISOC2, IVD, KARS1, KCNA1, KCNE1, KCNE2, KCNH2, KCNJ11, KCNJ2, KCNQ1, KCNQ2, KCNQ3, KGD4, KIF1B, KRT5, KYAT3, KYNU, L2HGDH, LACTB, LACTB2, LAMTOR5, LAP3, LARS1, LARS2, LDHA, LDHAL6B, LDHB, LDHD, LETM1, LETMD1, LIAS, LIPT1, LIPT2, LONP1, LRPPRC, LRRK2, LYRM1, LYRM2, LYRM4, LYRM7, MAOA, MAOB, MARS2, MAT2B, MAVS, MCAT, MCCC1, MCCC2, MCEE, MCU, MCUR1, MDH1, MDH2, ME1, ME2, ME3, MECP2, MECR, MED23, MEN1, METAP1D, METTL17, MFN1, MFN2, MFSD8, MGLL, MGME1, MGST3, MICOS10, MICOS13, MICU1, MICU2, MIEF1, MIMS1, MIPEP, MIX23, MLYCD, MMAA, MMAB, MMACHC, MMADHC, MMUT, MOBP, MOCOS, MOCS1, MOCS2, MOCS3, MOGS, MPC1, MPC2, MPST, MPV17, MPV17L, MPV17L2, MRM1, MRM2, MRM3, MRPL1, MRPL10, MRPL11, MRPL12, MRPL13, MRPL14, MRPL15, MRPL16, MRPL17, MRPL18, MRPL19, MRPL2, MRPL20, MRPL21, MRPL22, MRPL23, MRPL24, MRPL27, MRPL28, MRPL3, MRPL30, MRPL32, MRPL33, MRPL34, MRPL35, MRPL36, MRPL37, MRPL38, MRPL39, MRPL4, MRPL40, MRPL41, MRPL42, MRPL43, MRPL44, MRPL45, MRPL46, MRPL47, MRPL48, MRPL49, MRPL50, MRPL51, MRPL52, MRPL53, MRPL54, MRPL55, MRPL57, MRPL58, MRPL9, MRPS10, MRPS11, MRPS12, MRPS14, MRPS15, MRPS16, MRPS17, MRPS18A, MRPS18B, MRPS18C, MRPS2, MRPS21, MRPS22, MRPS23, MRPS24, MRPS25, MRPS26, MRPS27, MRPS28, MRPS30, MRPS31, MRPS33, MRPS34, MRPS35, MRPS5, MRPS6, MRPS7, MRPS9, MRRF, MRS2, MSRA, MSRB2, MTARC1, MTARC2, MTCH1, MTCH2, MTCP1, MTERF1, MTERF2, MTERF3, MTFMT, MTFP1, MTFR1, MTG1, MTG2, MTHFD1, MTHFD1L, MTHFD2, MTHFD2L, MTHFR, MTHFS, MTIF2, MTIF3, MTO1, MTPAP, MTRES1, MTRF1, MTRF1L, MTRR, MTX1, MTX2, MUL1, MYL10, NAGS, NARS1, NARS2, NAXD, NAXE, NCOA4, NDUFA1, NDUFA10, NDUFA11, NDUFA12, NDUFA13, NDUFA2, NDUFA3, NDUFA5, NDUFA6, NDUFA7, NDUFA8, NDUFA9, NDUFAB1, NDUFAF1, NDUFAF2, NDUFAF3, NDUFAF4, NDUFAF5, NDUFAF6, NDUFAF7, NDUFAF8, NDUFB1, NDUFB10, NDUFB11, NDUFB2, NDUFB3, NDUFB4, NDUFB5, NDUFB6, NDUFB7, NDUFB8, NDUFB9, NDUFC1, NDUFC2, NDUFS1, NDUFS2, NDUFS3, NDUFS4, NDUFS5, NDUFS6, NDUFS7, NDUFS8, NDUFV1, NDUFV2, NDUFV3, NEU4, NFS1, NFU1, NFXL1, NIF3L1, NIPSNAP1, NIPSNAP2, NIPSNAP3A, NIPSNAP3B, NIT1, NLN, NLRX1, NME1, NME2, NME3, NME4, NME6, NNT, NOA1, NOS3, NPL, NRDC, NRF1, NRXN1, NT5C, NT5C3A, NT5DC3, NT5M, NTHL1, NUBPL, NUDT13, NUDT19, NUDT2, NUDT8, OAT, OCIAD1, ODAD2, OGDH, OGDHL, OGG1, OMA1, OPA1, OPA3, OSGEPL1, OTC, OXA1L, OXCT1, OXCT2, OXLD1, OXNAD1, OXR1, OXSM, PACRG, PAH, PAK5, PAM16, PANK2, PARK7, PARL, PARP1, PARS2, PC, PCBD1, PCBD2, PCCA, PCCB, PCK1, PCK2, PDE12, PDHA1, PDHA2, PDHB, PDHX, PDK1, PDK2, PDK3, PDK4, PDP1, PDP2, PDPR, PDSS1, PDSS2, PDX1, PEX1, PEX10, PEX11A, PEX11B, PEX12, PEX13, PEX14, PEX16, PEX19, PEX2, PEX26, PEX3, PEX5, PEX5L, PEX6, PEX7, PFKL, PGAM2, PGK1, PGS1, PHB1, PHB2, PHYH, PHYHIPL, PHYKPL, PIGY, PINK1, PISD, PITRM1, PKLR, PLA2G15, PLGRKT, PLPBP, PMPCA, PMPCB, PNKD, PNMT, PNPT1, POLG, POLG2, POLRMT, PPA2, PPARGC1A, PPARGC1B, PPIF, PPM1B, PPM1K, PPOX, PPT1, PPTC7, PRDX1, PRDX2, PRDX3, PRDX5, PRDX6, PRELID1, PRELID2, PRELID3A, PRELID3B, PREPL, PRICKLE4, PRKAA2, PRKAB1, PRKAB2, PRKN, PRODH, PRODH2, PRR5L, PRSS35, PRXL2A, PSTK, PTCD2, PTCD3, PTGES2, PTGR2, PTGR3, PTPMT1, PTRH1, PTRH2, PTS, PUS1, PXMP2, PYCR1, QDPR, QRSL1, RAB11A, RAB11B, RAB11FIP5, RAB1B, RAB24, RAB32, RAB35, RAB3D, RAB40AL, RAB4B, RAB5IF, RAB8B, RARS1, RARS2, RCC1L, RDH13, RDH14, REEP1, REXO2, RFK, RHOA, RHOT1, RHOT2, RIDA, RILP, RIPOR3, RMDN1, RMDN2, RMDN3, RMND1, RNASEH1, RNASEL, ROMO1, RPL10A, RPL34, RPL35A, RPS14, RPS15A, RPUSD4, RRM2B, RSAD1, RSPH9, RTN4IP1, RYR1, RYR2, SACS, SAMM50, SARDH, SARS2, SCCPDH, SCN1A, SCN1B, SCN2A, SCN4A, SCN5A, SCO1, SCO2, SCP2, SDHA, SDHAF1, SDHAF2, SDHAF3, SDHAF4, SDHB, SDHC, SDHD, SDSL, SECISBP2, SEPTIN4, SERAC1, SERHL2, SFXN1, SFXN2, SFXN3, SFXN4, SFXN5, SHMT1, SHMT2, SIRT1, SIRT2, SIRT3, SIRT5, SLC16A1, SLC19A2, SLC19A3, SLC22A4, SLC22A5, SLC25A1, SLC25A10, SLC25A11, SLC25A12, SLC25A13, SLC25A14, SLC25A15, SLC25A16, SLC25A17, SLC25A18, SLC25A19, SLC25A2, SLC25A20, SLC25A21, SLC25A22, SLC25A23, SLC25A24, SLC25A25, SLC25A26, SLC25A27, SLC25A28, SLC25A29, SLC25A3, SLC25A30, SLC25A31, SLC25A32, SLC25A33, SLC25A34, SLC25A35, SLC25A36, SLC25A37, SLC25A38, SLC25A39, SLC25A4, SLC25A40, SLC25A41, SLC25A42, SLC25A43, SLC25A44, SLC25A45, SLC25A46, SLC25A47, SLC25A48, SLC25A5, SLC25A51, SLC25A6, SLC27A4, SLC2A1, SLC30A6, SLC35G2, SLC37A4, SLC3A1, SLC6A8, SLIRP, SMDT1, SND1, SNPH, SOD1, SOD2, SPART, SPAST, SPG7, SPR, SPRYD4, SPTLC2, SQOR, SSBP1, STAR, STOML2, SUCLA2, SUCLG1, SUCLG2, SUGCT, SUOX, SUPV3L1, SURF1, TACO1, TAMM41, TAP1, TARS2, TAT, TATDN3, TCAIM, TCIRG1, TDP1, TDRKH, TFAM, TFB1M, TFB2M, THEM4, THEM5, THG1L, TIMCC, TIMM10, TIMM10B, TIMM13, TIMM17A, TIMM17B, TIMM21, TIMM22, TIMM23, TIMM44, TIMM50, TIMM8A, TIMM8B, TIMM9, TIMMDC1, TK2, TMEM11, TMEM126A, TMEM143, TMEM14C, TMEM160, TMEM186, TMEM223, TMEM65, TMEM70, TMTC1, TOMM20, TOMM22, TOMM34, TOMM40, TOMM40L, TOMM5, TOMM7, TOMM70, TOP1MT, TPH2, TPI1, TPK1, TPP1, TRAP1, TRIAP1, TRIT1, TRMT10C, TRMT2B, TRMU, TRNT1, TSFM, TSHZ3, TSPO, TST, TTC19, TUFM, TXN, TXN2, TXNRD1, TXNRD2, TYMP, UBE3A, UCP1, UCP2, UCP3, UNG, UQCC1, UQCC2, UQCR10, UQCR11, UQCRB, UQCRC1, UQCRC2, UQCRFS1, UQCRH, UQCRQ, UROS, USP24, UXS1, VAMP1, VAMP8, VARS2, VAT1, VDAC1, VDAC2, VDAC3, VDR, WARS2, WFS1, WWOX, XPNPEP3, YARS2, YBEY, YME1L1
Column: pone.0187926.s001.xlsx-Sheet1-NucSEEK_genes

Paper: PMC5690672
